Paper: PMC6547541 (part 20 of 20)
Source: Rummagene, which extracts columns of genes from supplementary tables. Genes are given as human symbols even where the study used another organism, and not in the table's order.

Column: 13059_2019_1713_MOESM2_ESM.xlsx-Deg_DN-Unnamed_28
Caption: regulatory changes that are invisible to current analytical approaches. Thus, we generated healthy and T**2**  MSigDB enrichments for gene sets with altered centrality. (XLSX 14300 kb)
Genes (28): RFX5, PIM1, PLA2G1B, NPAS2, IRF7, PINK1, MN1, ZMIZ2, POLR2H, ZNF444, MYBBP1A, RBPJ, SLC9A1, TOB2, POFUT1, TRIB1, HSF1, PSMD3, ZBTB16, PSMB10, RAF1, OTX1, JUN, ZFHX3, PRDM16, SMARCD2, SALL2, ZBTB7A

Column: 13059_2019_1713_MOESM2_ESM.xlsx-Deg_DN-Unnamed_29
Caption: regulatory changes that are invisible to current analytical approaches. Thus, we generated healthy and T**2**  MSigDB enrichments for gene sets with altered centrality. (XLSX 14300 kb)
Genes (28): ZBTB16, RFX5, NACC1, PIM1, RBPJ, JUN, SHC1, PSMB10, ZBTB7A, KDM4A, PPRC1, ZFHX3, TRIB1, RPL39, UBXN2A, PRDM16, SMARCD1, SMARCD2, SALL2, PSMD3, ZNF710, IRF7, NFKBIB, OTX1, RAF1, PINK1, PIWIL2, RPS2

Column: 13059_2019_1713_MOESM2_ESM.xlsx-Deg_DN-Unnamed_30
Caption: regulatory changes that are invisible to current analytical approaches. Thus, we generated healthy and T**2**  MSigDB enrichments for gene sets with altered centrality. (XLSX 14300 kb)
Genes (21): SIRT6, SETD7, ZBTB16, RPS2, RBPJ, MYBBP1A, SLC9A1, TRIB1, RAF1, SHC1, PPRC1, TARBP2, SALL2, ZFHX3, KLF6, PSMD3, NOS1, SMARCD2, PLA2G1B, JUN, NFKBIB

Column: 13059_2019_1713_MOESM2_ESM.xlsx-Deg_DN-Unnamed_31
Caption: regulatory changes that are invisible to current analytical approaches. Thus, we generated healthy and T**2**  MSigDB enrichments for gene sets with altered centrality. (XLSX 14300 kb)
Genes (20): TOB2, SIRT6, TRIB1, TARBP2, SHC1, ZBTB7A, PRDM16, WDR77, MRTFA, PSMB10, NACC1, NUP85, KLF6, SAMHD1, SLC9A1, RAF1, SMARCD2, RBPJ, OTUD7B, RFX5

Column: 13059_2019_1713_MOESM2_ESM.xlsx-Deg_DN-Unnamed_32
Caption: regulatory changes that are invisible to current analytical approaches. Thus, we generated healthy and T**2**  MSigDB enrichments for gene sets with altered centrality. (XLSX 14300 kb)
Genes (16): SHC1, ZBTB16, PIM1, TRIB1, SLC9A1, SALL2, SAMHD1, TOB2, SIRT6, MYBL2, MRTFA, RBPJ, PSMD3, TARBP2, NOSTRIN, ZFHX3

Column: 13059_2019_1713_MOESM2_ESM.xlsx-Deg_DN-Unnamed_33
Caption: regulatory changes that are invisible to current analytical approaches. Thus, we generated healthy and T**2**  MSigDB enrichments for gene sets with altered centrality. (XLSX 14300 kb)
Genes (21): PLA2G10, OTUD7B, TET3, TRIB1, MYBBP1A, UBXN2A, NFKBIB, SMARCD1, ZBTB7A, POFUT1, TRIM31, SHC1, WDR77, ZBTB16, TOB2, RAF1, NUP85, RBM39, SLC9A1, RPL39, NME2

Column: 13059_2019_1713_MOESM2_ESM.xlsx-Deg_DN-Unnamed_34
Caption: regulatory changes that are invisible to current analytical approaches. Thus, we generated healthy and T**2**  MSigDB enrichments for gene sets with altered centrality. (XLSX 14300 kb)
Genes (18): SLC9A1, OTUD7B, ZBTB16, PARP10, SETD7, POLR2H, RBPJ, MYBL2, NME2, ZBTB7A, ZFHX3, TRIB1, NOS1, SRCAP, PLA2G1B, ZMIZ2, SAMHD1, WDR77

Column: 13059_2019_1713_MOESM2_ESM.xlsx-Deg_DN-Unnamed_35
Caption: regulatory changes that are invisible to current analytical approaches. Thus, we generated healthy and T**2**  MSigDB enrichments for gene sets with altered centrality. (XLSX 14300 kb)
Genes (14): ZBTB7A, PPRC1, NOS1, TOB2, SHC1, NFKBIB, RAF1, NPAS2, PARP10, RFX5, SMARCD1, PIM1, ZBTB16, ZFHX3

Column: 13059_2019_1713_MOESM2_ESM.xlsx-Deg_DN-Unnamed_36
Caption: regulatory changes that are invisible to current analytical approaches. Thus, we generated healthy and T**2**  MSigDB enrichments for gene sets with altered centrality. (XLSX 14300 kb)
Genes (14): OTUD7B, PLA2G10, ZBTB16, NPAS2, RBPJ, NME2, PRDM16, TARBP2, ZFHX3, SHC1, TRIM31, PIM1, ZNF444, ZNF710

Column: 13059_2019_1713_MOESM2_ESM.xlsx-Deg_DN-Unnamed_37
Caption: regulatory changes that are invisible to current analytical approaches. Thus, we generated healthy and T**2**  MSigDB enrichments for gene sets with altered centrality. (XLSX 14300 kb)
Genes (12): NOS1, SIRT6, ZFHX3, OTX1, TRIM31, RPL39, NUP85, ZBTB16, TRIB1, PRDM16, SHC1, PINK1

Column: 13059_2019_1713_MOESM2_ESM.xlsx-Deg_DN-Unnamed_38
Caption: regulatory changes that are invisible to current analytical approaches. Thus, we generated healthy and T**2**  MSigDB enrichments for gene sets with altered centrality. (XLSX 14300 kb)
Genes (10): TOB2, UBXN2A, NPAS2, SAMHD1, RBPJ, PIWIL2, ZNF444, OTX1, PLA2G1B, SIRT6

Column: 13059_2019_1713_MOESM2_ESM.xlsx-Deg_DN-Unnamed_39
Caption: regulatory changes that are invisible to current analytical approaches. Thus, we generated healthy and T**2**  MSigDB enrichments for gene sets with altered centrality. (XLSX 14300 kb)
Genes (8): NUP85, PINK1, SIRT6, PLA2G10, PPRC1, TRIB1, RFX5, SMARCD2

Column: 13059_2019_1713_MOESM2_ESM.xlsx-Deg_DN-Unnamed_40
Caption: regulatory changes that are invisible to current analytical approaches. Thus, we generated healthy and T**2**  MSigDB enrichments for gene sets with altered centrality. (XLSX 14300 kb)
Genes (8): OTX1, TOB2, POLR2H, ZNF710, SALL2, SLC9A1, PRDM16, PIWIL2

Column: 13059_2019_1713_MOESM2_ESM.xlsx-Deg_DN-Unnamed_41
Caption: regulatory changes that are invisible to current analytical approaches. Thus, we generated healthy and T**2**  MSigDB enrichments for gene sets with altered centrality. (XLSX 14300 kb)
Genes (6): PLA2G1B, PINK1, PRDM16, SIRT6, TRIB1, RAF1

Column: 13059_2019_1713_MOESM2_ESM.xlsx-Deg_DN-Unnamed_42
Caption: regulatory changes that are invisible to current analytical approaches. Thus, we generated healthy and T**2**  MSigDB enrichments for gene sets with altered centrality. (XLSX 14300 kb)
Genes (5): RBPJ, TARBP2, PIWIL2, ZBTB7A, POLR2H

Column: 13059_2019_1713_MOESM2_ESM.xlsx-Deg_DN-Unnamed_43
Caption: regulatory changes that are invisible to current analytical approaches. Thus, we generated healthy and T**2**  MSigDB enrichments for gene sets with altered centrality. (XLSX 14300 kb)
Genes (5): PPRC1, PLA2G1B, TRIB1, ZNF710, RFX5

Column: 13059_2019_1713_MOESM2_ESM.xlsx-Deg_DN-Unnamed_45
Caption: regulatory changes that are invisible to current analytical approaches. Thus, we generated healthy and T**2**  MSigDB enrichments for gene sets with altered centrality. (XLSX 14300 kb)
Genes (5): RAF1, SLC9A1, PPRC1, ZBTB16, SIRT6

Column: 13059_2019_1713_MOESM2_ESM.xlsx-Deg_DN-Unnamed_46
Caption: regulatory changes that are invisible to current analytical approaches. Thus, we generated healthy and T**2**  MSigDB enrichments for gene sets with altered centrality. (XLSX 14300 kb)
Genes (5): ZBTB7A, SMARCD1, RBPJ, PRDM16, TARBP2

Column: 13059_2019_1713_MOESM2_ESM.xlsx-Deg_DN-Unnamed_47
Caption: regulatory changes that are invisible to current analytical approaches. Thus, we generated healthy and T**2**  MSigDB enrichments for gene sets with altered centrality. (XLSX 14300 kb)
Genes (5): SMARCD2, SETD7, RAF1, ZFHX3, TRIB1
